Paper: PMC6525936
Gene lists read by software from the paper's tables and supplementary files (Rummagene). Names were converted to human gene symbols, whatever the organism studied; row order is not kept.

Column: 2829798.f3.xlsx-1579_up-regulated_genes-gene
Caption: Table S2: 1579 upregulated genes and 3218 downregulated genes in colorectal cancer samples  Click here for additional data file
Genes (1449): FAM156A, CDC45, ADAMTS6, CENPN, TMEM97, COL7A1, BHLHE40, KCNN4, NFXL1, SCML1, SLC1A5, CEBPB, CDT1, SPC25, UPK2, EME1, IPO4, SKA3, TEX19, MAT1A, WNT7B, HSPE1, CXCL6, CST1, RNF32, RANBP17, ZNF697, ALKAL1, GRPR, SERPINH1, EPHB1, PILRB, NKD1, EFNA3, EVA1A, SLC7A6, RRP1, FAM111B, RFC4, COL22A1, DACH1, TXLNG, ARHGAP39, RAD51AP1, WDR27, ADAT2, SPATA6L, FIGNL1, PDCD5, GRPEL2, FEZF1, SLC7A1, IL11, HAPLN3, AJUBA, CXCL8, SSB, ZFP69B, GGCT, GABRE, MELTF, CDK2, FANCI, MPP3, CYP39A1, TROAP, R3HDML, UTP20, HSPD1, FGFRL1, SRPX2, DLL3, SERPINA4, DUOXA2, TM4SF19, CDKN3, SSTR5, CCDC148, ZNF692, CEL, CLDN9, CPN1, RTKN, ARHGAP11A, UGGT2, MZT1, PPM1N, RDM1, KLK8, FNDC11, PADI3, DDX56, FJX1, FOXA2, TGIF2, FUT1, FOXM1, OSBPL3, RUVBL1, POLQ, TUBB3, RCL1, SRMS, DUSP4, NPFFR1, DDX31, CKAP2L, ASIC1, CBARP, CSMD2, UPK1A, EPYC, DLX4, SPOCD1, JPH1, PLAAT3, CMTM7, KIFC1, MSI2, QSOX2, GINS2, SLC25A32, TGFBI, MMP11, REG1B, MIF, P4HA3, ZP3, SLC12A2, NXF2, TMEM198, MYOM3, PLXNA1, TEX30, IFITM1, LYPD3, C2, NLE1, AGAP3, CDCA3, SYT7, RPS21, SEC14L2, ANLN, DSG3, EN2, PHLDA1, CPNE9, RAB15, ASPM, PGC, MACC1, CHTF18, C6orf15, SHH, SMYD5, IL17C, POLR1A, RUMY2, ALOXE3, NPM3, PACSIN3, KIF20A, TH, SPINDOC, DLX6, XPO4, RCN1, ATAD3B, SLC5A6, LRRC37A3, SLC7A11, CENPI, SPDL1, YY2, KIF20B, SERPINE2, ITGA11, RAD54B, CYP4X1, CLDN14, LRRC8E, COL9A3, LCN2, SBK1, QTGAL, EBPL, NOTUM, C2CD4A, SPRR1A, CENPP, SNTB1, DGAT2, KIF15, RAET1G, SMTNL2, WDR72, TRAIP, TMEM63A, ULBP1, SFRP4, MINDY4, H1-5, ANKRD13B, MEGF6, CEP83, NOTCH3, GOLGA7B, CACNA1D, HROB, TYRO3, ZC3HAV1L, CCNE1, CCL20, CIP2A, TCN1, TG, TGDS, VTCN1, CYP2D7, S100A5, CDC25A, TNFSF11, SPON2, RACGAP1, TMEM158, PRR19, CDC20, DTL, ENGASE, SALL4, RNASEH2A, WDHD1, PAFAH1B3, PITX2, CACNG4, KIF26B, KNTC1, LOXL2, CCDC78, HOGA1, SLC9A7, LAS1L, CLDN2, DIAPH3, CXCL1, NOP16, FXYD5, WDR97, OLFML2B, DDX55, APCDD1, RBM28, CELSR3, DHCR7, GRM2, EPHX3, RPGRIP1L, MAD2L2, ATG9B, RPF2, IL20RA, SAA2, RHPN1, CDR2L, OSM, SH3TC2, NUFIP1, ABCC2, ANOS1, GRHL3, NPM1, IL1A, AQP6, TAS2R38, DDX11, WNT5A, PAX9, TTI1, AZGP1, SFXN3, ZNRF3, KIF18B, SQLE, MCM4, METTL1, CENPW, ARID3A, THY1, CDCA2, SAA4, NOP56, CCNA2, TRIM29, GDF15, NOB1, MAGEA11, CLDN16, DSC3, SLC7A5, WFDC10B, TBX15, TRPM2, TRMT1, PALD1, KLK10, NR0B2, EXO1, TNNT2, FOSL1, HOXC11, GINS4, NBEAL2, SPRR2D, LRP11, ULBP2, POLR1G, COL1A1, SLC9A5, RASL10B, KRT23, POGLUT2, TMEM41A, EGFL6, ALDH3B2, JADE3, SPNS3, RIPPLY1, TRPV4, PERP, LGR5, MEX3A, TNFRSF10C, WDR75, SYT8, MINAR1, FAM131C, RNF39, MEST, FKBP10, HAGHL, POU4F1, TCF7, CKS2, NXPH4, LIF, CBX2, BOP1, POLR1C, KIF12, STIL, PHGDH, HTRA4, CXCL17, TSACC, SERPINA7, CENPH, KLK7, FANCD2, GJB4, GOLGA6L6, SAXO5, RELL2, MRGBP, RFX8, ISM2, TNNC1, UTP14A, SIX4, CKMT2, EREG, SMOX, SLC39A10, E2F5, SPATA12, CHAF1B, MCM3, SAA1, ACAN, NMU, POU5F1B, VENTX, KRT75, DSG1, PMEPA1, PRDM12, HSF4, NPM2, SLC22A11, PCDHGA1, IARS1, CLDN1, STRA6, LGALS7, REG1A, MATCAP2, AADAC, KRTAP5-4, COXFA4L2, RAD54L, HMMR, CAD, SLC12A8, CIMIP2C, ZNF280A, CYP27B1, SORD, CBX4, MYH4, CPNE1, FANCA, CLDN18, CILP2, NUCLEOLIN, MTFR2, TOP1MT, SLC6A6, KCP, PHLDA2, PBX4, HAUS5, CGREF1, TP73, ARHGEF38, APLN, NR2C2AP, TNFSF15, FOLR1, ADAMTSL2, CDC25C, IRX5, PLOD3, SLC2A12, ANKRD23, GRIN2B, EGR4, INHBE, NIFK, ZNF469, SHMT2, CST2, SIX1, SLC4A11, MATN3, CDC25B, KCNK9, OTX1, SLC38A5, RNF43, CBFB, NMB, DNASE1, SLC2A1, FAM3B, PSAT1, PTP4A3, SUV39H2, CFAP92, GABRP, ORC6, BAAT, CEP55, ITGA2, ASGR1, CITED1, SP5, DOK7, KLK12, FANCB, F2, PPIL1, NUDCD1, LYAR, DLEU7, SLCO5A1, SLC22A15, HECW2, GPC2, UNC5CL, SGO1, DNA2, CCDC18, RUMY1, S100P, PRR11, KRT83, IGF2BP3, BLM, UCN, KREMEN2, CIT, GRINA, TBC1D16, FAP, UTP4, CLBA1, VSIG8, SEC16B, MS4A15, RNF182, ECE2, PMAIP1, SHCBP1, RNF183, TMEM132A, PALM2AKAP2, IGFL2, KRT17, NUSAP1, SKA1, ACBD7, ZNF473, PAEP, NME1-NME2, NEBL, ROBO2, BUB1B, SCD, CDCA4, FGA, KLHL17, TCP11, MAD2L1, EXOSC5, SMCO2, COL8A1, SPRY4, TMED7-TICAM2, ATAD5, DUSP15, MAGEA6, PLS3, C2orf15, MMP9, FAM241B, CSF3, TMPRSS3, KRT6B, S100A11, WNT3, GTF2IRD1, PLEKHG4, PMFBP1, ARMC10, SPRR1B, HCAR3, ETV4, ZNF280C, GINS1, PPRC1, VGLL1, SLAMF9, KHDC4, LRRC43, REEP6, CCDC138, STRIP2, PABPC1L, POLE2, PTK7, DEFA6, GPSM2, SLC29A1, AEN, ZNF121, DHRS2, MMP12, KIF14, AURKA, BICDL1, SERPIND1, ARHGEF39, FOXP3, KISS1, ADAMTS12, FABP6, ARHGAP33, SNAI1, CHSY3, LDLRAD3, GJC3, MYBPHL, NEUROG2, TSEN2, MYC, NAA16, KPNA2, C2CD4B, DNTTIP1, AMH, ATIC, DKK4, BICD1, MET, NEIL3, GRM8, UPF3B, SPRR3, H2AC25, PPA1, JAG2, TDO2, DUS4L, PPP1R13L, CXCL3, AKR1C4, FXYD4, PRAME, MTHFD1L, IER3, ASPHD1, CKAP2, VARS1, INPP5D, MYBL2, NOLC1, MCEMP1, UBE2C, IZUMO2, NKD2, DUSP10, CBX8, SHB, MRPS17, PDX1, GNB1L, SPACA3, SAPCD2, SIM2, FOXD1, SHROOM4, PERM1, SLC34A3, MSX2, CDC6, GPR180, BAMBI, FOXS1, DBNDD1, TTYH3, PRSS22, S100A2, CFB, TWIST1, AUNIP, NKPD1, LMTK3, WDR90, MCM2, PROX1, TRAF5, TMEM270, CDC7, RBL1, RNFT2, C20orf204, AMPD2, ZNF251, GRP, ALDH4A1, IL24, TBC1D31, LY6D, CDCA5, CCN4, ULBP3, NPSR1, GTPBP3, PDRG1, PRSS1, PDPN, ATP6V1C2, CSE1L, PASK, CTHRC1, BTBD16, CCND1, PODNL1, ASCL2, TOP2A, KLK11, DUSP14, SLC4A5, WNT11, EIF3B, IGFL1, RPL36A, OVGP1, CCR8, RP1, LY6G6C, TNFRSF10B, TMEM161A, ABCE1, COL10A1, TPX2, TFR2, ANKRD36B, IL17A, SLCO4A1, MTHFD2, DNAH14, EEF1E1, OTUB2, PPEF1, NFE2L3, ACTL10, LRRC46, NOL6, NAP1L1, UHRF1, TRIM59, DBF4, TRIP13, MLXIPL, ATP11A, SOX4, PALM3, STC2, HAUS6, CXCL11, HCAR1, GALNT6, DCSTAMP, THBS2, AXIN2, VCAN, TSPO2, TARBP1, PSMC3IP, DNAAF11, CYP2W1, TRIB3, OXTR, HGH1, TSPEAR, CENPF, NT5DC2, DDIT4, DNAJC2, SGIP1, BMP7, SPDYC, CST6, XIRP1, CIBAR1, TFAP2A, LRP8, NOP58, CNN2, HEATR1, PUM3, SGO2, CPAP, PRMT3, DNAAF4, IRAK2, RTL10, MMS22L, DDX27, ATXN7L2, XPO5, DMRT3, NODAL, TMEM74B, FBXO41, KCNH4, EDNRA, TONSL, TACC3, EXOSC8, SLC35E4, BRIP1, ITGBL1, SRCIN1, PCMTD2, VSNL1, COMP, BIRC7, DBF4B, BRCA2, TAF1A, KIF11, ANGPT2, CMTM8, SLCO1B1, IFITM3, PRDX4, CDK4, CHCHD6, CDH11, TM4SF1, CXCL2, COL5A1, SULT2B1, CDK1, CDCA8, CRIPTO, TKT, CNIH3, KRTAP5-1, RRP12, GDPD5, RDH16, GCSH, VEGFA, SPIN4, ORM1, SACK1H, KIAA1549L, PLPP4, NCAPG, SPATA17, CENPK, CORIN, MC1R, RCOR2, NECTIN4, SPATA25, FGB, SOX1, CXCL10, PRELID3A, CADPS, HTR1D, PLEKHN1, KLK6, AREG, DUSP2, HSP90AB1, EZH2, MST1, XKRX, LAPTM4B, KIF24, RCC1, SLC13A3, HEPHL1, GTF3A, PRR5-ARHGAP8, NKRF, TOMM34, SLC4A8, CST4, CCDC86, INHBA, FGF18, SYT12, CFAP74, TNFRSF11B, ICA1, MTERF3, UBE2T, TMPRSS13, MELK, PYCR1, HECW1, ODAM, HES6, SHISA2, WDR62, SERPINB5, C16orf46, TREM1, ONECUT2, IER5L, CFAP251, CHEK1, HSPH1, ZNF367, CAMKV, MAGEA12, GSDMC, FTSJ1, IMPDH1, SLC38A3, WDR12, GRIN2D, TACSTD2, GPR143, PLAU, SLC6A20, AQP9, TLX1, WDR3, SLC11A1, LY6G6F, ANXA9, NXPH1, CLSPN, ACSL6, NCAPG2, GTSE1, ADAMTS2, ZNF695, NANOS3, EIF4EBP1, SACK1A, TMPRSS5, RGS16, LRRC36, HJURP, DTNB, FCHO1, ATP6V1E2, TMEM255B, PLK1, KLC3, NAA25, SPP1, RIPK2, CMSS1, RUNX1, EVX1, NOP2, CBX3, SLC35D3, RBBP8NL, EDAR, MKI67, CPLX1, RTKN2, WDR4, TBX4, MRPL17, HASPIN, FMNL2, PUS1, MMP3, TTLL4, KNSTRN, ADAM12, TIMELESS, CLCN4, PYCR3, GBX2, CALML3, FERMT1, TEX10, GNG4, ADAMTS4, RAD51AP2, TNFRSF6B, UBE2S, CHAC1, TEDC2, SULT1C2, EPHB3, EPHB4, DCUN1D5, AMELX, SLC28A3, SEC14L4, CBY2, ESM1, DCAF13, PLAGL2, GTF2F2, CPXM1, PACC1, PSORS1C2, MFAP2, TFAP4, IGFL4, LPO, HYAL3, HOXB8, KAT2A, REG3A, PTRH1, KCNJ15, CTPS1, COL1A2, LBX2, LCN12, NOC3L, CARMIL3, CFAP20DC, MMP10, EPHX4, NEK2, VWA2, CCNO, BGN, CCNB1IP1, CAPN12, GOLGA8B, LAIR2, MMP14, PAICS, HMGA1, LRRN4, CCNF, MDFI, LY6G6D, CHI3L1, CEP250, PAH, CPA4, ZIC2, DSCC1, NCAPH, XRCC2, MMP7, SP6, IL1RN, GPR19, ZNF485, COL5A3, SERPINF2, PADI1, KIFC3, GJA3, SPARC, DNAH5, IL23A, THUMPD2, LRRC15, ITGB8, PRKCG, KIFC2, CD44, RAE1, BMAL2, EPHA1, KRT80, REM2, DLX3, KCNJ11, TIGD4, CCT6A, SLC17A9, CHST4, CSF2, PNO1, GAS2, PFDN4, SLCO1B3, KIF23, NPC1L1, HS6ST2, FGF20, MORC4, CLCN5, RRS1, PTTG1, CENPE, PRR7, DNAH2, BYSL, DLX5, RASSF10, GPR84, ARMC2, ASB9, GPT2, TCFL5, CCDC74A, RRM2, CCL26, ELFN1, ZSWIM4, NOX4, DNASE1L2, MSH5, C5orf46, ZNF593, IRX3, DHX34, TESC, INHBB, NANP, PDCD2L, PDCD11, NUF2, MND1, AHCY, RFC3, RHCG, POLR1D, GPR3, PGF, HABP2, PUS7, TBX20, CDH3, BEAN1, MYCN, GOLT1A, SLCO1B3-SLCO1B7, PLK4, SULF1, TIMP1, KLRG2, SPAG5, ZBTB12, CCDC150, ACTR3B, FGFR4, CEP72, APOC2, ARHGAP11B, NUP210, CCNP, P3H1, KIAA1549, ORM2, SP8, SPNS2, MCTS2, SERPINB2, ADAMTSL5, CCDC183, MMP1, ENC1, NXT1, DNMT3B, TNFRSF12A, ADGRG1, OTUD6B, PRDM13, CATSPERQ, IGF2BP1, PPM1H, TRIM72, MAGEA3, ECT2, MYADML2, ATAD2, ADAMTS14, MMP8, NOD2, F7, DMRTA2, UCN2, CHPF, GJB5, E2F1, STK31, ASNS, COL4A1, WNT2, PRC1, PPAT, LY6E, PLA2G3, WDR43, FAM89A, GAD1, ERCC6L, PAQR4, PODXL2, PSRC1, H1-4, SPATA33, CHD7, DKK1, ZNF74, CFAP45, MAPK15, NBPF15, CCN6, KLHL35, CALCA, ZDHHC9, TMEM67, TAF1D, OLR1, GRAMD1A, WDR74, PIWIL1, MMP13, LMNB2, DKC1, CYP26A1, CXCL5, AP1S3, NCAPD3, FZD3, MAGEA2, POP1, SLC25A27, SAMD10, RUMY4, STC1, PARPBP, GRB7, TTC16, DDX10, ATAD3C, FGF19, RPS6KL1, PDZD7, CYP24A1, ZNF860, COL11A1, FCN3, YDJC, MROH6, RDH12, TNNT1, KIF18A, RPP40, ESPL1, TICRR, FIRRM, MME, ERP27, GPATCH4, ZIC5, PSPH, PIERCE1, ZMYND19, CCDC198, PKP1, BRCA1, URB1, UNC93A, CCL24, GSDMA, EIF2S2, SERPINE1, HM13, PPP2R3B, TNNI3, AKNAD1, TAFA5, GTPBP4, KLHL31, DNAAF3, RTEL1, TTK, DSN1, EPOP, SBSN, C5orf34, FOXD4, NEB, HILPDA, SPRR2A, GPR4, LBP, DLGAP5, WNT8B, WT1, PPBP, LGR6, TRAP1, XPOT, SFTA2, ZNF239, NEK5, ANKZF1, PITX1, TTC9, CA9, RRP9, KCNJ14, DDN, PLAC1, S100A3, IFI6, SSC4D, MUC6, BUB1, HELLS, C9orf43, KRT6C, AURKB, CRIPTO3, KIF4B, POLR1B, PALB2, KIF21B, B4GALNT4, NUP62CL, RHBDF2, STX1A, GZMB, VASH2, UBD, AGO2, ENTR1, C1orf105, CEMIP, MSLN, RPL22L1, FASN, FAM53A, BIRC5, PNPT1, PLEKHS1, PIMREG, SOX14, PRKDC, RHEBL1, RSL1D1, CCNB1, URB2, DDIAS, PNPLA3, AQP5, SLC22A3, KCNH8, DIO2, BFSP1, RP1L1, SRM, CLEC5A, CENPA, PROSER1, ABCC1, CCDC34, DDX21, SPTBN2, SLC52A2, CDKN2A, PIF1, CYSRT1, KLHL29, FADS1, ZGRF1, ABCA12, GARIN5A, KRT15, LARGE2, F2RL2, LEMD1, BRIX1, ZC3H8, TXNRD3, PKMYT1, CFAP157, GRAMD2A, CARD14, CLCN1, CPNE7, SLC3A2, AMBP, NELFCD, FOXQ1, ARFGAP1, DPF1, DUSP9, CTU2, POLR3G, SLC26A9, PHKA1, COL27A1, RAET1L, WDR77, SLC6A1, ARHGEF19, RIPPLY3, SOX9, IQGAP3, COL12A1, COL5A2, MFSD12, PCNX2, PRSS33, VGF, MSX1, POLD2, NME1, LHFPL7, HOMER1, F12, TGIF1, BMP4, ALKBH2, DMBX1, TCOF1, MYEOV, BEST3, LEF1, TNFSF9, GLS2, CDCA7, BRSK2, PCSK9, CFAP263, TGS1, SPTBN5, TEAD4, ANXA3, RECQL4, SIX2, DSG4, NPW, AKAP4, KRT16, TLCD3A, HKDC1, PFDN2, GJB3, E2F7, KCTD14, DEPDC1B, CELSR1, ADCY3, PGGHG, LTB4R, MFSD2B, UBE3D, MCM10, GABRD, FRMD5, LIPG, HELZ2, PPAN, DONSON, LZTS1, INTS13, E2F3, NAT9, SH2D5, GLYATL1, EVPL, RAD18, KIF2C, IBSP, CTSV, KRT6A, KRT7, EIF5A2, MCM7, TIGD1, NAT16, NKX2-1, DRD2, TNS4, SINHCAF, DPEP1, RAB36, AGT, STPG4, NAT10, MTBP, SLC6A14, GNL3, IFT56, ELF5, KIF4A, SPHK1, GRHL1, MCM8, SERPINB7, CYP2S1
